Gene lists read by software from the paper's tables and supplementary files (Rummagene). Names were converted to human gene symbols, whatever the organism studied; row order is not kept.

Genes (5): CYBA CYBB NCF1 NCF2 NCF4
Column: 41467_2020_20179_MOESM12_ESM.xlsx-fig_S2-Fold_change_vs_Sham; 41467_2020_20179_MOESM12_ESM.xlsx-fig_S10-Fold_change_vs_GFP

Paper: PMC7752916
